Paper: PMC8958348
Source: Rummagene, which extracts columns of genes from supplementary tables. Genes are given as human symbols even where the study used another organism, and not in the table's order.

Column: CTM2-12-e767-s001.xlsx-S4_at_individual_level-Table_S4_HPV_integration_related_genes_at_individual_level
Caption: promoting oncogenesis. 2 In the present study, we enrolled 101 longitudinal monitoring patients (Figure **S1**)  Supporting information  Click here for additional data file
Genes (282): A2ML1, AASS, ABCC11, ABTB3, ACACA, ADGRB1, ADGRF3, ADGRV1, AHRR, ALKAL1, ANKRD28, APLN, APOBEC1, ARHGEF18, ARR3, ASB18, ASIC2, ATP2B2, ATP6V1B2, BCHE, BCKDHB, BET1, BGN, BMPER, BOK, BPIFB2, C3, CAMTA1, CCDC106, CCDC178, CCDC85A, CCDC93, CCIN, CDC27, CDC7, CDH10, CFAP47, CGN, CHST2, CLTA, CNGA3, CNN2, COL13A1, COL5A2, COL6A3, COL6A5, CPNE4, CREB3L3, CSMD3, CSNK1D, CSNK1G3, CTBP2, CTPS2, CYB5R4, CYP26B1, DCAF12L1, DCAF12L2, DCAKD, DCX, DHRS7C, DIAPH2, DLGAP2, DLGAP5, DMD, DNAH14, DNER, DRC8, DYNLT3, DYSF, EAPP, EMX2, ENSA, EPHB2, EPM2A, ETNK1, EVX2, EXOC4, FAM241B, FANCC, FBLN1, FBXO11, FEZ1, FOXD2, FOXN2, FOXP1, FRMPD4, FSCB, FSHR, GABRR1, GALNT14, GBP6, GBX2, GDF3, GLCE, GLRA1, GNAI1, GOT2, GPC3, GPR156, GRM1, GRM7, GRM8, GSTA1, GSTA2, H2AP, HADHB, HEG1, HEPACAM, HNRNPL, HOPX, HOXD13, IFT54, IGF2BP2, IGSF5, IL36R, INSIG2, ISX, IVL, JPH1, KCTD15, KIF16B, KLF5, KLHL14, LACTBL1, LINGO2, LMTK2, LPP, LRBA, LRRC27, LRRC58, LSM14A, LY96, LZTS1, MAGI2, MAN2B2, MAP2K2, MAP2K4, MAP3K6, MAP3K7, MCL1, MEGF9, METTL4, MLPH, MSANTD1, MTMR2, MTUS2, MUC13, MUC5AC, MYH15, MYLK, NAALADL2, NALF1, NAV3, NLGN1, NPLOC4, NRCAM, NRP1, NRXN1, NTRK2, OR5A2, OR5AN1, PABPC4L, PANK1, PAPSS1, PARP4, PCDH7, PCNX2, PCP4, PDE7A, PDZD2, PEG10, PELI2, PEX10, PFKP, PGBD5, PHC1, PIAS1, PIK3R5, PKD1L2, PLCH2, PLXNA2, PNPLA8, POLR2E, PON3, PPFIA4, PPP1R9A, PRKAR1B, PRMT9, PRSS27, PSD3, PTER, PTPRN2, PTPRZ1, QTMAN, RAB11FIP2, RAB32, RAB38, RAB39B, RBFOX2, RFC3, RGMA, RGS12, RGS9, RIBC2, RINL, RP1, RPN1, RPRML, RPS6KC1, RSL24D1, RYBP, SCUBE1, SEC14L1, SEMA3A, SERTM2, SGCD, SGMS2, SH2D4B, SH3RF1, SHISA9, SHLD1, SLC16A12, SLC24A3, SLC25A25, SLC28A3, SLC35B3, SLC39A10, SLC7A3, SLC9A9, SLCO6A1, SMARCAD1, SMG9, SNX12, SOX17, SPATA31F3, SPINK2, SPRR4, SPTSSA, SRGAP3, ST18, SUCLG2, SULF1, SULT2B1, SYT1, TAFA3, TBC1D9, TCIM, TENM3, TENM4, TJP2, TLE1, TMIGD3, TNIP2, TPM4, TRABD2B, TRAF3IP2, TRIM24, TSPAN9, TTC28, TTLL5, TUBA3C, TYRP1, UCP1, UNC5D, USP20, USP37, USP43, VSTM2A, VWA3B, WDR75, XIRP2, XPNPEP2, XPO5, XYLT1, ZBTB7C, ZIC3, ZMAT4, ZNF329, ZNF608, ZNF697, ZNF717, ZNRF3
